Paper: PMC11243929
Gene lists read by software from the paper's tables and supplementary files (Rummagene). Names were converted to human gene symbols, whatever the organism studied; row order is not kept.

Column: polymers-16-01794.nxml-Table_1-Gene
Genes (8): ABCC2, ALB, CPS1, CYP3A4, LGR5, POU5F1, SLC10A1, SOX9
